Paper: PMC12368108
Source: Rummagene, which extracts columns of genes from supplementary tables. Genes are given as human symbols even where the study used another organism, and not in the table's order.

Column: 41467_2025_62945_MOESM9_ESM.xlsx-SD7_All_sig_GPGE_results-Unnamed_1
Genes (16): ASIP BROX GLCE IGF2 JAG1 LSP1 MEF2C NEDD4 NRG1 PHLDA3 PPP1R1B PRR33 PRTG PYGO1 TAB2 TNNT3

Column: 41467_2025_62945_MOESM9_ESM.xlsx-SD7_All_sig_GPGE_results-Unnamed_11
Genes (17): ASIP BROX GLCE IGF2 JAG1 LINC02798 LSP1 MEF2C NEDD4 NRG1 PHLDA3 PPP1R1B PRR33 PRTG PYGO1 TAB2 TNNT3

Column: 41467_2025_62945_MOESM10_ESM.xlsx-SD8a_TWAS_coloc_Multi-Unnamed_1
Genes (29): ACSM3 AKAP13 ASIP CISD3 CSF3 ERBB2 FBXL20 IGF2 ITGAV LSP1 MEF2C NEDD4 NFATC2 NRG1 PGAP3 PHLDA3 PNMT PPP1R1B PRR33 PYGO1 SETBP1 STARD3 TAB2 TCAP TCF7 TMEM161B TNNT3 ZC3H12D ZFHX4

Column: 41467_2025_62945_MOESM10_ESM.xlsx-SD8b_TWAS_coloc_EUR-Unnamed_1
Genes (19): ASIP CHMP1A DBNDD1 DRC4 IGF2 IRF4 KDM4E LSP1 MRPL23 NEDD4 PELO PHLDA3 PRR33 PRTG PYGO1 RALGPS1 SETBP1 TAB2 TNNT3

Column: 41467_2025_62945_MOESM10_ESM.xlsx-SD8c_TWAS_coloc_EAS-Unnamed_1
Genes (8): APOLD1 GORAB JAG1 MRGPRD NAV1 NEDD4 PYGO1 SEMA3F

Column: 41467_2025_62945_MOESM10_ESM.xlsx-SD8d_TWAS_coloc_AFR-Unnamed_1
Genes (16): ACOX2 ADAMTS5 EFCAB13 EFL1 GOLGA6L10 GOLGA6L9 IL16 ITGAV KCNJ15 KCNJ6 MAPK4 NEDD4 NPEPPS NRG1 PYGO1 TBKBP1

Column: 41467_2025_62945_MOESM12_ESM.xlsx-SD10_DEGs_in_RNAseq-Unnamed_1
Genes (15): ASIP BROX GLCE IGF2 JAG1 LSP1 MEF2C NEDD4 NRG1 PHLDA3 PPP1R1B PRTG PYGO1 TAB2 TNNT3
